Gene lists read by software from the paper's tables and supplementary files (Rummagene). Names were converted to human gene symbols, whatever the organism studied; row order is not kept.

Genes (934): COL9A3 PDE3A SEMA6A MAD2L2 APBB1 TMEM132B CTSV FFAR2 ADH6 CGN FAM131B IGF2 ZNF350 ANP32E GRB2 LIMCH1 HMMR CCDC28B NEUROG3 LMO7 HSPA4L FOSL2 GRB14 ADH1B DEPTOR RIC3 TMEM106C ARK2C SLC25A37 AKR1C2 PCSK2 CALCOCO2 TSPAN1 TMEM139 ENO2 PHACTR2 A1CF EEF1A2 CDK5R2 NR6A1 AFP BRCA2 PLEKHA6 OVOL2 SERPINF1 FMNL2 IGFALS RESF1 GSTP1 SACK1B TYRO3 GNG3 CNTNAP5 KIF21A MARCHF4 TAGLN3 NR5A2 KCNN3 AMBP CFAP221 CPM AMOTL2 TNS3 KCNK16 NEIL3 ATP6V1G2 PKNOX2 SCG2 FGFR2 TMBIM1 CACNB2 TENM2 GUCY1A2 ADAMTS17 RASEF DDC TGFB3 NECTIN4 TUBA1A NCAPH NCAM1 EMC7 PEX5L KIF5C C2CD2L UCHL1 NEUROD1 MOV10 DAB2 SLC4A4 NACAD CLU GNAS PEG3 NET1 STARD3NL WLS SLC5A9 SORL1 MYL4 HLA-DMB PHLDA1 CRYBA2 AGA CXXC4 RALGDS SMIM24 NNAT PSTPIP2 BHMT GFPT2 MRLN SOSTDC1 SEMA3C NHERF4 CDKN1C CTRB1 TMED8 UNC79 ATOH8 ASNS KY CNN2 PRC1 EYA2 TPPP3 INA PON2 GRHL2 ITGB4 HECTD4 RFX3 MAGI1 CALD1 ERBB3 ELL2 DMKN CHAF1A RAB27B GABRB2 STK3 SGCB AURKB TERF2IP ATP6V0B HOPX ID2 RELN HIP1 PLAC8 PARPBP CLDN10 CLSPN REG3G PNMA2 TRIM6 DNAJC22 REXO2 MAST1 COL27A1 FNDC3B PCSK1 DISP3 COL2A1 RIIAD1 SGK1 UCP2 NAV2 CIDEA F10 CLGN STARD13 ASIC2 NEXN ERLN CHDH TMPRSS13 TF RUNDC3A HMGA2 KIRREL1 SLFN12 KCNS3 CLMN CHGA ONECUT1 CPE GPR160 PROM1 CELSR3 LRRK2 CAPG SLC44A2 ARL4D KRT18 NEDD9 PTGER3 SYT5 TAL2 KCTD14 ZNF83 GATM SLC6A17 ASPM TRIM36 FFAR1 WDR72 STXBP1 CLDN8 NRXN1 RIPPLY2 MNS1 ATP10B PPARGC1A ERP27 LPP PTPRU SCG5 NPDC1 ATP2A3 TNS1 DPP10 TM4SF1 PPIB SPTSSB CACNA1C NINJ1 BDKRB2 INAVA NECAB2 HKDC1 GCG FAT1 EPHA7 SOX9 FOXO1 EHF TMEM123 PRSS8 CXCR4 RARG DEPDC1 SMC2 APLP1 LMO1 DLK1 MAFA GRM4 PPP1R1A MPV17L ZNF695 S100A10 PLAGL1 SMAD3 PCLO CD59 FEV SCN1A FLRT2 ACLY SCGB2A1 CNIH2 SLIT3 RTN1 NDRG2 ABCA5 NALCN RCC1 RHAG COXFA4L3 DHRS3 CERKL SLC22A8 STMN1 RCAN3 VGLL3 SERPINI2 GDAP1L1 HVCN1 FXYD6 GLB1 PIPOX SPAG17 SAMD13 RASD1 IGFBP5 CPN1 NEK6 ARHGAP24 SLC38A2 CEP126 CA2 ELAVL4 TMPRSS11E SPEF2 VIP SGCD SEC11C FBXL16 RGS17 SLC1A3 RAB29 LYPD6B ZFP36L2 CDH8 FAM3B EID1 RASSF9 TMEM59L SRL PAM SYCN SLC16A12 CTNND2 CHD7 FBLL1 MLLT11 ST6GALNAC5 FAM110C PTS PLD1 FAM110A CHRNA1 GGH DBP GINS2 SERPINA1 AKR1C1 CDH6 BMP2 PHYHIPL BLNK WNK2 ANKS1B BSN TAGLN2 PTPRT ST8SIA3 ATP8A1 MCM5 SYPL1 CADPS TCTA CACNA2D1 ICA1 PIERCE1 LYPD6 AMPD2 SLC40A1 GNG4 CLDN9 TRPC7 ANXA3 LNPK CFI TPH1 NHSL1 PLCB4 CA14 ADAMTS5 RGS4 TROAP GIPR FRAS1 MTUS1 REST VAT1 EGFR FRMD4A FKBP11 TSPAN2 NTN4 DKK2 TPM1 NRXN3 DMAC1 ACKR3 UGT2A3 TCF19 GRM8 CDK5 WFDC2 PRR11 CKM TPD52L1 WWTR1 PLCXD3 SEZ6L2 ABHD15 ALG10 TGIF1 OIP5 GALNT16 PDCD4 GMNN DHRS2 TMEM63A TUNAR MAPRE3 CELF4 CD200 HADH EFEMP1 DCTPP1 PNMT RPA1 GTSE1 CD96 DSG2 PLSCR4 MGAM2 ABCC3 EFNA1 UTRN GSTM1 JAG1 SRRM4 SLC16A14 PALS2 SLC22A16 GALM NPNT RAB37 CLDN19 F3 PPP2R5B TCF7L2 IL17RB TUBB2B CACNA1A SLC6A15 PRUNE2 NPAS3 CAMK2B S100A14 INS LAMP5 FZD5 SLC44A3 TMEM178A STX1A CRABP2 RFTN2 ETFDH VAMP8 SLC38A4 SPTBN4 SULT1C4 AGR3 TNFSF10 PAQR5 GAD2 REG4 ELMO1 PRODH2 ADD3 TRPV6 RAP1GAP2 MAFB CELF3 RAB3B B4GALT1 CDC42BPA ALDH3B2 PTPRG BTBD3 RIMS4 GLUL SCGN CREB3L1 RUNX1T1 NKX2-2 TGIF2 AK1 RNF207 TOX ACSF2 TGFBR2 ST3GAL1 DIRAS2 CLEC4G IL1R1 RBPJL KCNJ6 ELF1 USH1C AP3B1 MTARC2 REEP2 DAZAP2 CRYZ ANXA10 TUBA4A PSEN1 PDE4DIP SERPINI1 ACSM3 PLXDC2 MAP3K8 KIF11 FGFR3 DNMBP MEAF6 FGF12 UGT2B7 RRM1 UBE2C ROBO2 DSC2 MICAL2 CHRNB4 CNMD PTTG1 LRFN2 TMPRSS2 EXT1 SELENBP1 C14orf93 ADAMTS16 FXYD2 MFAP4 C2orf72 RAB34 C22orf42 TCEA3 LDAF1 APC2 PLAAT5 ILDR2 CPLX2 AKAP7 KIF5A CSPP1 CCDC198 PAX6 SPINK1 TPX2 FAM111A CCNB1 SLC2A10 ELAPOR1 MFNG SLC2A9 GREP1 NBEA CDKL4 SLC29A1 SULT1A2 CYP24A1 B3GALT4 PRXL2A CADM3 ECEL1 ACVR1C ROBO1 SLC30A8 LMO3 PTPRN WWC1 ID3 MOB3B MAP1B KRT8 NDST3 RAB3A BAIAP3 MGAT4C CYS1 SVOP CDH1 CRMP1 TP53INP1 QPCT BTBD17 MAP3K20 CALB1 POLD3 EDIL3 GNB1 ACP3 ATP1A3 ADGRG6 MEIS2 MAP2 NUF2 GSTM4 CPA2 SNAP91 ELF5 DPP6 TTC39A PPP1R17 PYGL ARFGEF3 ERICH5 TPM4 EME1 DNAJC12 SLC7A8 CPB2 SFTA2 SEMA5B PHGDH VWA5B2 TMT1B PARP14 ST18 CIBAR2 LAMA1 CXCL1 GNAO1 ADCY6 SMIM31 ERICH3 PAX4 CSF1 ERO1B HLA-DQA2 LARGE1 ACTC1 TSPAN5 TLN2 MX1 RFX6 LGALS2 LMX1B RAB3C POU2F2 SPRY2 PKHD1 LAIR2 ALDH1A1 ISL1 FBXO32 TMEM74B ALOX5AP FREM1 CA4 EXO1 TLR2 SLC2A14 CHGB TTC3 RERG KCNB1 SCAMP5 CDC42EP3 FAM135B AMER3 KIF20A ACTL6B TCTN3 CLDN6 ASS1 GALNT7 ZNF385B NEDD4L MYT1L SYNPR CORO2A GABRA1 LTBP1 C1orf216 MECOM MBOAT1 PROX1 MIEN1 G6PC2 CNGA3 FILIP1L SPATS2L FAT3 IRF1 SH3BGRL3 PDGFC TMEM121B SLC4A8 SPART MPZL2 CPA1 HEYL HPCA PTGR1 NLRP1 NOTCH2 CHEK2 HES1 KCNB2 ATP12A RRBP1 FGF14 SH3RF2 NAALADL2 CNN3 INSM1 KIAA1217 HIF3A RBPJ SLC15A1 SLC2A2 LINGO2 CDCA7 ANXA2 GHRL RASA4 SDC4 SLC16A7 STMN2 LEFTY1 CCKAR DYNLRB2 PLXNC1 FNBP1L CDC6 GPD1 PRSS1 MAT2B CEP164 SOX6 MLXIPL MND1 F11 ATP1B1 KIF3A PSD COL9A1 MANEAL METRNL DEUP1 VEPH1 HSPB8 DHCR24 SCIN GRTP1 MAP3K1 NFASC NYAP2 SCG3 HABP2 TBC1D24 BICC1 UNC93A SNAP25 RIMS2 S100A16 RGS9 PCNT SNTB1 TMEM97 NBN RHNO1 NPAS2 SSTR2 DCTN3 EGLN3 C5 MACC1 SDC1 UXS1 GAS1 ETV1 TMEM63C GUCA2B CADM2 DMTN SLC7A14 TMEM196 SH2D4A PTPRN2 CFTR SUPT3H UBE2QL1 CDH3 SPTBN1 MAP1A SFRP5 FAH CORO2B ESCO2 CLIC6 CAMKV CALU TTR TNFRSF10B CBFA2T2 UPK1B RAB11A ANXA11 ACTR1A NXPH2 SYT11 CCDC34 CX3CL1 XBP1 KCNMB2 GDAP1 SYNE2 PLA2G4A LRRTM4 KCNQ2 CLEC4M SKA1 GDNF SERPINA5 LRRN3 WWC2 STAT1 PHLPP1 SEZ6L SHISAL1 STX19 CTRB2 DNAJC6 KCNJ15 KNDC1 C14orf132 PEMT PTPN14 IGFBPL1 COX17 GNB3 GRIA2 IFITM2 GSTM5 HSPB1 CKMT1B KIF1A JAM3 LAPTM4B DCDC2 KIF2C MCM3 H1-1 OPCML MYBL2 ZNF532 CARMIL1 CLIP3 KLF7 SQOR LRRC42 UNC5A SYT4 TTBK1 KIFC1 MAN1A1 TSPAN19 JAKMIP2 HEPACAM2 CYCS KCNH6 NOTCH1 PARD6B MFAP2 CKMT1A HMGCLL1 NSG2 LRRTM3 GPX3 LGR4 TRPM8 ACOT7 GP2 BAALC KLK12 SYT13 APOH AGPAT4 RIMBP2 LMO2 SHANK2 CLDN1 SCN3A FABP7 PDPN EZR NMNAT2 PHYHD1 ARMC3 TCF12 PARVA TACSTD2 RTN4 ABCC8 KIF19 TMEM190 SLC22A17 NUCB2 PLPPR5 HNMT ELOVL4 GNG2 CELF5 CFC1 CIMAP3 KCNJ16 SCTR APCDD1 NDRG4 SLC17A6 NRM FOXP2 ACSS1 MARCHF8 ANXA4 RBBP8 NPTXR PXYLP1 ESRP1 KCNA5 NTRK2 TGFB2 S100A6 MELK EPCIP PLPP2 BFSP1 SRRM3 SYT17 SERPINA4 CDHR2 UNC13C RUBCNL AACS NT5DC2 TMEM254 RAB26 C11orf87 KIAA0319L SLCO2A1 PEAR1 RUFY3 DLL3 SULT1C2
Column: NIHMS1530062-supplement-1.xlsx-Suppl_Table_6-Unnamed_1
Caption: candidate enhancers in 8 frozen primary non-functional pancreatic and 22 intestinal NE (carcinoid) tumors (**Supplementary Table 1**)

Genes (938): RIMS4 CRABP2 RIC3 NT5DC2 PARPBP RTN1 H3C2 SVOP F11 MAST1 TPM4 KIAA1217 MEAF6 ACSF2 ISL1 PHLPP1 CTRB2 LRRK2 SCG5 LMX1B KIF3A SLC7A8 AKR1C2 CALD1 ADH6 SRL MAP1A RELN ZNF385B FGFR3 REEP2 ATOH8 CADPS VWA5B2 DSC2 NSG2 TMBIM1 CHGA GLUL PTTG1 ATP6V0B PLAGL1 ICA1 TUNAR CTRB1 CX3CL1 CAMK2B ZNF83 ATP2A3 SACK1B CHEK2 ANXA10 ABCC8 KIF5C DHRS2 DIRAS2 TM4SF1 OPCML ARL4D MBOAT1 GNG3 STX19 CPN1 SLFN12 GP2 NET1 ST3GAL1 NEXN AGPAT4 SEZ6L2 PSTPIP2 IRF1 APOH C5 MNS1 PRXL2A FAM3B ST18 CLDN1 MOB3B RAB34 NALCN CLEC4M SYT13 ANXA11 EXT1 NRXN1 TAL2 JAKMIP2 NOTCH2 KCNB2 TMEM74B DISP3 KCNJ16 HMMR DSG2 TMEM63A SEMA3C TF PRODH2 PAQR5 COX17 CHAF1A CAMKV AGA CACNA1C KCNA5 OVOL2 UNC13C CPB2 WWTR1 GHRL GNB3 TXNIP GRIA2 TGFB2 SLC29A1 RNF207 CXXC4 TTR SCTR RIPPLY2 CELSR3 SCG2 SORL1 EMC7 LMO2 WFDC2 PEG3 SERPINF1 SCN1A TGFBR2 CDH6 SERPINI2 H2AC14 CKMT1A RIIAD1 MOV10 MAP2 UNC93A ERBB3 SOX6 METRNL ID2 CXCL1 UPK1B CLGN SLC6A15 PTS FFAR1 C2orf72 ZNF350 DMTN GUCY1A2 MPZL2 SLC1A3 DKK2 TMEM190 NPAS2 PTPRN2 MEIS2 CDKN1C SPEF2 SLC38A2 TOX CDC42BPA CNMD PLCXD3 LYPD6 SPTSSB LRRTM4 ABCC3 NRM SLC44A2 LAIR2 CYS1 KCNQ2 NINJ1 MRLN F10 CSPP1 C14orf132 ACTR1A TCF7L2 DACH1 NUF2 HEYL ALDH3B2 S100A6 AGR3 AMOTL2 LPP EXO1 TSPAN2 DCDC2 CIBAR2 NEDD9 PRUNE2 MAP3K8 CYCS ELAVL4 ATP1B1 LIMCH1 STAT1 PRSS1 MX1 RIMS2 AACS GNAO1 NUCB2 RHNO1 TGIF1 BDKRB2 ADD3 HLA-DMB FAM135B DAZAP2 FREM1 KCNS3 ASNS GGH CYP24A1 CBFA2T2 GAD2 SOX9 SLC6A17 CXCR4 PHACTR2 CNGA3 CFTR ACSM3 ILDR2 INS TAGLN3 GUCA2B USH1C GALNT16 PPARGC1A KIF20A CPLX2 NPNT GPD1 NOTCH1 RBPJL RAB3C PTPRT ERLN PLSCR4 GRM8 MFNG PCSK1 GDAP1L1 NCAPH TACSTD2 GSTM5 RAB11A ROBO1 PTPN14 SLC7A14 MFAP4 STARD3NL NHSL1 LMO7 TMEM59L C14orf93 RGS4 PEAR1 IFITM2 SNAP25 GSTM4 ERICH3 TPPP3 ALOX5AP RAB37 SYT4 KIFC1 RCC1 F3 ESCO2 CD200 STK3 SELENBP1 CELF4 ACLY BSN CCDC28B TUBB2B GPX3 KIF2C BAIAP3 TCF12 ITGB4 ST8SIA3 STXBP1 NEIL3 RUFY3 DEPTOR SLC22A16 KCNK16 S100A16 CDHR2 MACC1 KRT18 SULT1C4 BHMT TGIF2 SHANK2 DCTPP1 TERF2IP POLD3 PSD FILIP1L PKNOX2 LYPD6B NCAM1 NDRG2 SEMA6A SMC2 HMGA2 GIPR RHAG PLAC8 FAM111A MAT2B ZFP36L2 BICC1 CIDEA CSF1 TMEM132B CNN2 SPATS2L WDR72 HEPACAM2 CHDH AFP FZD5 GTSE1 HPCA FEV VAT1 LAPTM4B UCHL1 DCTN3 COL9A1 SKA1 ELL2 KCNJ6 NNAT MIEN1 KIF1A FNDC3B TMEM139 CARMIL1 TMPRSS2 MAN1A1 TGFB3 FBLL1 PLA2G4A TRPM8 SPTBN4 UTRN SPINK1 ADAMTS5 PCSK2 CYFIP1 SLC38A4 HVCN1 TMPRSS13 KCNMB2 KLF7 SEZ6L SLC2A2 ACTC1 PHYHIPL SLCO2A1 TCTN3 RCAN3 CFC1 PTGER3 TMEM63C ANXA2 PARVA TPD52L1 FXYD2 ADAMTS17 B4GALT1 FLRT2 RBBP8 VIP KCNN3 MAD2L2 H3C8 PRSS8 ECEL1 SYNPR CDH3 CHRNB4 GREP1 KIF11 COL2A1 ACKR3 SYT5 COXFA4L3 SCN3A XBP1 AMER3 SH2D4A NKX2-2 PLXNC1 PIERCE1 APBB1 NAALADL2 MCM3 CLIP3 NTN4 NRXN3 ELMO1 KIF5A GNG2 MYL4 MAPRE3 KIF21A PLPP2 FAT3 RUNX1T1 AKAP7 RERG KNDC1 EEF1A2 DAB2 SCAMP5 CADM2 RFX6 FABP7 TUBA1A TNFSF10 NYAP2 SGCD TRPC7 CCDC198 UGT2B7 C1orf216 LGALS2 WNK2 SLC2A10 NXPH2 COL27A1 CORO2B CKM ESRP1 PDCD4 UNC79 PRR11 PLD1 MAP3K20 PCNT NAV2 SLC5A9 TENM2 MCM5 ASS1 NDRG4 CLMN ARK2C CAPG HSPA4L EME1 TPH1 PNMT APLP1 FAM110C GRHL2 PTPRN NPTXR JAG1 EID1 HKDC1 FMNL2 CRMP1 NHERF4 CACNA1A KCTD14 DNAJC6 CDCA7 DPP10 EGLN3 HMGCLL1 DMKN SLC2A9 NFASC ANKS1B HIF3A RTN4 RIMBP2 MTUS1 ZNF532 CD59 TAGLN2 GRB14 ANXA3 COL9A3 IL17RB PPP2R5B HECTD4 SLC40A1 MAP1B C11orf87 ONECUT1 GNG4 NMNAT2 WWC2 STMN1 SERPINI1 ABHD15 ELF5 HLA-DQA2 CDH1 CLDN19 CFAP221 INA PSEN1 CDC6 CDC42EP3 SSTR3 CKMT1B TMEM123 ADH1B PLAAT5 ADCY6 SULT1C2 GNAS RASSF9 SH3BGRL3 SOSTDC1 SYNE2 PON2 SHISAL1 SFTA2 GRB2 IGF2 CADM3 FBXO32 SPTBN1 LARGE1 ACOT7 IL1R1 VEPH1 FAM110A ARMC3 TCF19 SCIN AK1 SLC22A8 PTPRU TLR2 ERICH5 UXS1 POU2F2 SPAG17 GABRB2 MGAT4C REG4 CGN SCGB2A1 TSPAN5 RESF1 NBPF10 TROAP RRBP1 MAP3K1 TP53INP1 AP3B1 SPRY2 LGR4 INSM1 LRRN3 AKR1C1 MFAP2 PEX5L TSPAN19 HOPX SPART CCDC34 RGS17 TCEA3 PAX4 FNBP1L AMPD2 ERO1B RFTN2 GATM TMEM97 VGLL3 PARD6B NBN CALU PROX1 EPHA7 SYT17 CA2 HIP1 GFPT2 TLN2 TMEM196 SMAD3 RASEF CACNB2 INAVA REG3G RFX3 CEP164 CDKL4 SCG3 CLSPN FOXP2 RRM1 RPA1 NLRP1 ELAPOR1 SGCB CD96 BAALC ACP3 NACAD NEK6 RUNDC3A SERPINA1 RASA4 CLDN10 TTBK1 CCKAR HNF1B SGK1 NPDC1 G6PC2 LTBP1 EFEMP1 TNFRSF10B PARP14 PAM FBXL16 MAGI1 SAMD13 PCLO NR5A2 TRPV6 LRRTM3 FXYD6 APCDD1 NECTIN4 ELF1 SDC1 GDNF SLC4A8 PNMA2 ATP8A1 EDIL3 CIMAP3 ETFDH MAFA NR6A1 SLC16A12 CTSV CRYZ SLC4A4 TMED8 CLU DBP GPR160 SLC16A7 KCNB1 CHD7 CNTNAP5 EPCIP SLC22A17 BTBD17 SEC11C ATP12A UNC5A EZR PPP1R1A ACTL6B LMO1 SCGN FKBP11 HADH CDH8 GALNT7 CACNA2D1 SLC30A8 PEMT OIP5 SERPINA5 DEUP1 PRC1 TTC3 FRMD4A S100A10 RASD1 PHLDA1 GMNN DPP6 ADGRG6 CERKL TNS1 SNAP91 DYNLRB2 NBEA ZNF695 SLC25A37 EYA2 FAH ATP1A3 ADAMTS16 UGT2A3 SEMA5B CALCOCO2 CELF3 HSPB8 BTBD3 KCNH6 SQOR DMAC1 TMEM254 SMIM24 DLL3 BRCA2 SH3RF2 TMPRSS11E PPIB NDST3 KY FAT1 HNMT SLIT3 C22orf42 SNTB1 ARHGAP24 CORO2A SERPINA4 PLXDC2 WLS MLLT11 ALG10 ETV1 RAB27B NEUROD1 MLXIPL SRRM3 CPA1 GNB1 SLC16A14 SFRP5 EHF KCNJ15 CTNND2 TRIM36 LEFTY1 RUBCNL DEPDC1 FGFR2 RAB3B FGF12 LRFN2 SYPL1 IGFALS REXO2 STMN2 GSTM1 ST6GALNAC5 REST NPAS3 ACSS1 TYRO3 MPV17L RARG MICAL2 ABCA5 PLPPR5 DHRS3 TMEM121B B3GALT4 SRRM4 S100A14 ARFGEF3 STARD13 PTGR1 TSPAN1 PXYLP1 TMEM178A GABRA1 ENO2 TBC1D24 FOSL2 CLDN6 PIPOX SLC17A6 SUPT3H MND1 PHYHD1 RAP1GAP2 JAM3 NEUROG3 PDE4DIP ANP32E SYT11 FRAS1 KRT8 CA4 MANEAL HSPB1 TPM1 GALM RAB3A PYGL C2CD2L ROBO2 KIF19 ATP6V1G2 CALB1 CNN3 ELOVL4 IGFBP5 GAS1 TMEM106C GRTP1 RAB29 GLB1 UBE2QL1 PDPN RDM1 TMT1B DNAJC12 SLC2A14 QPCT EGFR ATP10B MYBL2 LAMP5 PDE3A PLEKHA6 SSTR2 MAFB CRYBA2 PDGFC GDAP1 H1-1 CLDN9 CA14 CREB3L1 GRM4 UBE2C ID3 ASIC2 GSTP1 TPX2 APC2 CDK5 GINS2 HES1 PROM1 CNIH2 BLNK SLC44A3 LDAF1 CHRNA1 LRRC42 TTC39A DNAJC22 ACVR1C CHGB DLK1 FGF14 GCG A1CF PHGDH SLC15A1 PLCB4 AMBP UCP2 LNPK CLEC4G DHCR24 CCNB1 ALDH1A1 KLK12 NTRK2 PPP1R17 ANXA4 MELK LMO3 RGS9 VAMP8 TNS3 LAMA1 MYT1L CLIC6 RALGDS NEDD4L RAB26 AURKB MECOM CEP126 HABP2 FFAR2 CPM TUBA4A SDC4 PTPRG TRIM6 NECAB2 STX1A CDK5R2 IGFBPL1 KIAA0319L CELF5 SULT1A2 KIRREL1 FOXO1 LINGO2 CPA2 PAX6 BMP2 CLDN8 ERP27 RBPJ WWC1 EFNA1 PKHD1 BFSP1 CFI CPE DNMBP DDC ASPM TCTA SYCN FAM131B
Column: NIHMS1530062-supplement-1.xlsx-Suppl_Table_6-Unnamed_2
Caption: candidate enhancers in 8 frozen primary non-functional pancreatic and 22 intestinal NE (carcinoid) tumors (**Supplementary Table 1**)

Paper: PMC6919319
